Paper: PMC5831560
Gene lists read by software from the paper's tables and supplementary files (Rummagene). Names were converted to human gene symbols, whatever the organism studied; row order is not kept.

Column: v1.xml-Table_2-Gene
Genes (9): PPARGC1B, CDKN1A, USH2A, ADA, DNASE1, TSEN54, ARFRP1, BDP1, FAM151A

Column: v1.xml-Table_3-Genename; v1.xml-Table_4-Gene_name
Genes (6): GPR55, RAMP1, KCNH4, ENDOG, MB, PHKB
